Paper: PMC5544385
Gene lists read by software from the paper's tables and supplementary files (Rummagene). Names were converted to human gene symbols, whatever the organism studied; row order is not kept.

Column: v1.xml-Table_1-Unnamed_0
Genes (7): IL9, CXCL2, IL6, CCL11, CCL5, IL2, CCL3
